Paper: PMC7465451
Source: Rummagene, which extracts columns of genes from supplementary tables. Genes are given as human symbols even where the study used another organism, and not in the table's order.

Column: foods-09-01095.nxml--The_Flows
Caption: current practices is shown in Figure 1. The quantities of protein are indicated in **Table 3**  Calculated annual protein flows in 2019 *FlowF1F2F3F4F5F6F7F8F9F10F11F12F13F14F15F16F17F18
Genes (11): F7, F5, F11, F9, F12, F2, F3, ATP5PF, F8, MAMLD1, F10
